Paper: PMC12567853
Gene lists read by software from the paper's tables and supplementary files (Rummagene). Names were converted to human gene symbols, whatever the organism studied; row order is not kept.

Column: sensors-25-06466.nxml-Table_1-Feature_Number
Genes (9): ATP5PF F10 F11 F2 F3 F5 F7 F8 F9
